Source: Rummagene, which extracts columns of genes from supplementary tables. Genes are given as human symbols even where the study used another organism, and not in the table's order.

Genes (400): GYPB, SLC38A5, PKLR, HBA1, RNASET2, NME2, ID1, RFESD, ACTB, TNFAIP2, WBP2, CYBB, PRELID1, SELENOW, RPL41, S100A4, CDC42EP1, LIMD2, NBPF14, ACAA1, RAC3, SLC25A37, HCK, DDIT4, GAL, FCGRT, TMEM219, EML4, NEU1, CST3, VASP, RASSF5, CD74, SACK1A, MYL6, ARPC3, PRR13, ITM2B, CD52, S100A13, BHLHE40, ADTRP, ATP6V1F, SYP, CD84, TOMM40, LTB, PPP1R18, HSP90B1, SPI1, ITGB2, PSMB9, PRCP, TCP1, VIM, IFNGR1, HBA2, VSIG4, KRT9, PSAP, RSL1D1, GNAI2, TXNDC12, CCNI, IFITM3, SOCS2, ISYNA1, CALB1, LY6E, ADISSP, MAD2L2, EEF1E1, HEMGN, SNRPE, PIM1, CCDC22, MYADM, BOP1, EVI2B, HMGB1, HSPD1, ABHD2, TMSB4X, NPM1, MRPS17, RGS19, RAB31, QPRT, GCSH, CENPX, UROD, CCL2, NOC2L, ARRB2, ACTG1, CAPG, RANBP1, PRKAB1, GRN, GPSM3, DNAJC4, HSP90AB1, ILK, TIMP1, SERPINB1, SRGN, HBG1, PNRC1, CD37, AIP, ALDOA, FERMT3, MYO1F, LAPTM5, TCIRG1, CD46, ATP6V0B, S100A11, DBNDD2, RAN, DSC2, GSTO1, TXNIP, HMBS, GLUL, ZNF595, IQGAP1, FKBP4, ANXA1, HSPE1, ALAS2, ADGRE5, ANP32B, SRM, SNRPD2, SNAP23, HDGFL3, NR2F2, ALYREF, TRAP1, HEPH, ATP6V0D1, RNPEP, PFDN5, GYPA, FUCA1, RAC2, ARHGAP9, MAP1A, TMSB10, SSBP1, MRPL4, GP1BB, NCKAP1L, EBNA1BP2, TYROBP, B2M, LCP1, NBPF1, SOCS1, MBOAT7, GUSB, CYCS, DLK1, MTCH1, NT5DC2, H1-4, SOSTDC1, UBE2S, SH3BGRL3, SNX2, HPGDS, DNAJC1, PYCR1, ACTR2, GMFG, S100A1, BLVRB, ACSM3, RABGAP1L, VAMP8, SPDYC, GABARAP, GLIPR1, PTPRC, PLEKHO1, TNNT1, CD33, MYD88, HSD17B11, GNB2, PDLIM4, CD24, HOXB2, PYCARD, CAP1, EFHD2, CTSC, YPEL3, MRTO4, PSMG1, ATP6AP1, MYL4, MKRN1, HBZ, SH3BP1, LPCAT2, ARPC1B, APRT, LAMTOR2, SNCG, ARPC5, TPP1, KCNH2, CKLF, PLAU, RNF149, HBQ1, MMP24OS, NCOA4, FKBP1A, ID3, DKC1, TALDO1, PLD3, ALOX5, PPIF, PRDX4, ARHGDIB, RHAG, PA2G4, MSRB1, PAICS, TTN, POLR2F, MDK, CD53, CFD, ZNF385A, CITED2, UFC1, ZNF33B, GAPDH, CTSZ, CHCHD10, NQO1, CFL1, FEZ1, ORAI3, NMU, WAS, VSIR, GSN, ARPC2, TYMS, CNN2, TAGLN2, GSTM4, CORO1B, COMMD3, PTAFR, CDKN1C, PROCR, OS9, IL18, SUPT4H1, CEBPD, PFN1, PTPN7, LST1, ENO1, LAPTM4B, FTL, RAB32, GHITM, NUCLEOLIN, UNC119, NCF2, TUBA1A, GATA1, ANXA5, HPGD, IDH2, CFH, LGALS1, SMIM30, TAPBP, ASAH1, PKN1, CELF2, PLP2, CFAP210, HNRNPDL, RNASEK, SLC3A2, RCSD1, AIF1, DAZAP2, UQCC2, ADGRB3, THEMIS2, PPA1, SLC12A9, C1QBP, SDF2L1, JAK1, MRPL12, HCLS1, TRPM4, ODC1, SAT1, CTSS, KRT8, NPC2, RPS17, HSPA9, DDAH2, DEF6, HSP90AA1, TMEM273, TBXAS1, PPP1R14B, FYB1, POLD4, PTPN6, GDF15, RHOG, SEPTIN5, TLN1, EIF3B, MPP1, MAPKAPK2, MIF, PSENEN, DOCK8, HBG2, UCP2, TOMM5, ATF7IP2, AK2, PKM, PIK3CG, PAK1, HBE1, ITM2A, IGF1, LPXN, CCNH, HNMT, COTL1, SIGLEC10, LGALS9, UBXN1, EIF5A, CDC45, GNG10, PRG2, PSMB10, COMT, PTGS1, SH3BGRL, LYAR, UQCRB, NOP16, CD68, BTG2, TNFSF9, RUVBL2, CRYM, PITX1, MAPRE3, RPP21, PDE4DIP, SPN, CCT2, DHRS9, GYPC, SNRPD1, H4C3, CNPY3, SLC29A1, LYZ, CYBA, PDCD5, AHNAK, TWF2, CORO1A, MACF1, SSB, EIF4G1, KLF1, STK4, PLEK, NME1, IFITM2, ACSS2, SAMSN1, ARL6IP5, MYC, POLD2
Column: 41587_2024_2213_MOESM3_ESM.xlsx-SuppTable3_-_Synergy_Buffer-Gene

Genes (662): WRN, ONECUT2, GREB1L, SSR1, RALBP1, FAM216B, SLAMF9, TSPAN15, PLEKHG2, TMEM259, VAC14, PCDHGA11, TNRC6B, TMEM134, DGAT2, ZIC4, AKT2, DIXDC1, PLIN1, MUC16, KBTBD12, APOBEC3F, PPP1R14C, GALNT1, PPP2R1B, ROR1, EXOC3, MICU3, UBE2D1, AMOT, USP38, IL33, MERTK, ART3, WASHC1, TMEM185B, KHDRBS2, SIDT2, GALNT8, PRKCZ, ABCF1, FAT3, ELK4, CEP126, RRAGD, NRCAM, DPAGT1, CACNB4, TRIM26, SCAMP1, CAPN11, SPDL1, C1orf141, HELZ, STIMATE, MAP2K5, UBE2L3, IMPG2, TNFRSF9, RHOT2, CAMK4, RAB3IP, LIN28B, SLC10A7, TBL2, SLC6A15, GPRC5B, EFHB, PRMT2, TSPAN33, TMEM164, SIRT5, MAPRE1, IKZF1, TNXB, NOP14, RHOJ, TYRP1, PCSK1, MGAT3, TMCO5A, CAMSAP3, LRP1B, RNF34, GFUS, MMEL1, SLFN12, AP5M1, KHDRBS3, SRARP, KMT5B, SLC28A3, HIVEP1, OR2D2, KIAA0825, CDK18, CAPG, CCNG1, MIER2, C5orf24, POU2F1, DNAJC16, MKRN1, WDR18, PKD1L2, PHF8, ASXL2, NOS1, ZNF785, TMOD1, MEIS2, MTERF1, PRTG, BPTF, CACNA1C, SLIT3, WDR17, KCNH6, VCPKMT, MIF4GD, RNLS, LOC101929614, PRR23D2, C22orf42, ELP6, PALD1, ITFG1, LMTK2, PCNX1, FBLN1, TNKS2, ILRUN, TUBA1A, GPATCH2L, IL2RB, CCDC87, ATR, PRR23D1, CHKB, SPG11, P2RY6, AP3B1, SCAI, CDHR1, LRRC3B, YY1, SAP30L, PLPP4, MIB1, RTRAF, ZNF484, NINJ1, JAG1, IFIT1, TRPA1, SLC38A12, TRIP12, OXSM, ARHGAP29, NLRP12, ADH7, IP6K3, AGBL4, KIAA1958, NEDD4L, GRIK5, AGAP2, TNFRSF8, ANXA8, SV2C, PDK1, HYDIN, TTBK2, NUP93, SLC4A8, GOLGA4, SPATA33, MGAT5B, POLDIP2, CLYBL, USP54, SKI, HDAC5, RNF168, FGFBP3, CALCA, NEK10, BCL6B, ZNF385C, KANK2, WNT11, RHOF, SLC41A2, USH2A, GPSM2, ZMYM4, HACD2, AHNAK, CCDC88C, TARS3, GRAMD1A, ASPHD2, TTC39A, BCL11B, TMEM205, CNTN6, CEP192, ABCD3, ANKK1, DMAC2, ARB2A, EMB, SYNRG, PROX2, ADA2, RNF187, KCNC3, IL18BP, GDF7, WNT5A, RPS6KB1, TNFSF14, NMB, SPP1, ZNF197, LCN8, PPP2CB, ELMO3, ZNF414, HIVEP3, STON1, MMP16, VPS13B, ALX3, GK3, SLC52A3, ATP10A, GRIK2, ABCA1, RAX2, ZKSCAN8, TEAD1, PTK2B, KHNYN, ARL10, NMNAT3, KLHL13, NKD2, CABP4, EPS8L1, CPXCR1, FRS3, SLC39A3, SLFN13, SOCS7, PTMA, CAMTA1, ARMCX2, MRPS18B, TMEM41B, VPS13A, BCAN, ZRANB1, PID1, BTD, TPPP3, NEK4, DYRK3, TYSND1, ZNF287, ASTN1, TRIM16, SPATA6L, FADS6, NCOA5, SP1, USP42, PTPRJ, PLXND1, DBF4B, DNHD1, ANKAR, TMEM101, PRAG1, H6PD, HNRNPA1, UMODL1, ATXN3L, GRIN3A, MYH7, SLC30A6, HTR1B, MPRIP, ZNF510, KCTD10, ZNF554, GBF1, PRPF4, BDH1, DMXL1, C6orf89, CRACD, ARLN, KCNT1, VPS36, SPMIP3, LRRC4C, MYH6, PMP2, ST6GALNAC5, LBX1, ANO7, ZNF146, LINGO4, ABHD5, PIGO, EPS15, PHEX, CAMK2A, WNT9B, P2RY2, DIPK2A, SELENBP1, MIPOL1, TBX10, MPI, HIPK3, SIRPA, MAPK11, GORASP2, EGFR, TRA2B, DDX24, BPIFB6, MAVS, PWWP3B, TENM1, ATP13A3, ZNF423, STK35, MTFR2, NRG2, ZNF334, ATCAY, MAGEA2, VGLL4, SNX12, LOC105379504, UGGT1, CRTC1, ACTC1, RIPOR1, SH3PXD2A, PFKM, MGAT2, CES4A, DPRX, TRAF3IP3, IRS1, ADAM29, GORAB, CCDC190, ZSCAN23, CYP39A1, C2orf72, IKZF5, DNAJC9, SETSIP, TXLNB, DCST1, ZMIZ1, ZNF175, BICRAL, MED17, EFNB3, PGR, LRRN3, MSANTD2, SIPA1L1, CCDC122, PLEKHA3, PEG3, TLCD5, GRXCR2, TPK1, SEZ6, SURF4, S100A14, ZBTB44, HMCN2, ADCY2, THOC5, MPL, DGKQ, OXR1, CLEC12B, TRIM58, ANKRD44, DMAP1, SH3PXD2B, CEACAM16, NBEAL1, NMNAT2, ERO1B, ZNF514, ZNF215, ZNF671, ETV7, ZNF384, KIAA0513, CLIC6, RBM12, DTWD2, FER1L6, KLHL29, ARMH4, UVRAG, RPGRIP1L, PITPNC1, CTDSPL2, ZNF415, ZNF585B, INAFM2, TMED3, NFAM1, GATA4, FLOT2, MFN1, RFX7, ANKMY1, ACSS2, ACLY, IRS2, TBCK, TBXT, BEGAIN, TUSC3, SIRPG, MANSC1, CELF2, TSPOAP1, PFN4, ZBTB33, ZC3H14, ACADL, PKHD1, EGFL7, ROBO2, ZNF652, NDUFS3, RAD54L2, E2F4, PPP1CB, MTSS1, TRIM31, SPOP, MACF1, ARFGEF1, SS18, SPTB, SMAD6, CDH7, PHF20L1, DLX6, ZNF740, ITGAM, ZBTB3, MUSK, GOLPH3, IQSEC1, ARAP3, DET1, UNK, VSIG10L, CSNK1D, BMAL1, CTDP1, PACRGL, LZTR1, SLC15A2, SLC35B4, SLFN11, WDCP, RBFOX3, LBR, KIAA0930, IMMP1L, ATP6V0E2, KDM8, ARHGAP32, TMEM135, ADGRG6, PIK3C2G, PIH1D2, USPL1, CDK16, ZKSCAN1, FCAR, MMP11, TASL, SDK1, STON2, ESS2, TTN, CLMN, PROX1, BRWD1, DYNC1LI2, LHX8, LCA5, GABRB2, ITGB4, ZNF691, ELF3, ANXA8L1, MAPT, IP6K2, ARK2C, NIN, WDFY3, TAF4B, DNAH14, REPS2, DNMT3A, SLFN12L, KCTD1, ITM2C, ZBTB7A, BACE1, SHISA6, CSTPP1, ZNF568, MS4A18, CELF1, PLEKHD1, MKI67, SLC2A13, ZNF585A, SLC66A1, MFAP3L, WDTC1, UNC13D, C14orf180, C1QTNF8, HNRNPA2B1, INCENP, PXK, SLC5A6, DNAH12, SPATS1, RYR2, FGD4, SPDYE4, KRT35, APCDD1L, URB1, STAG2, ZSCAN2, MAST4, TPBGL, SLC49A4, CFAP54, SIRT3, HPS1, PSMF1, TSHZ1, DNAH7, CCDC144A, PACRG, UNC5A, JUP, C22orf23, NOC3L, SERPINB13, REPIN1, CD48, LRRFIP1, DNAJA4, ARC, SEMA5A, SPTLC3, QSER1, SLC34A2, SGPP1, AK4, RIOX1, MAN1C1, ZFHX4, SMOX, MLLT10, GAS1, CDCA7L, HOXB5, PTPRQ, H2AZ2, ZAR1L, ZNF844, LYPLAL1, LMNTD1, PSD3, YIPF3, MECR, CPT2, LRRC17, HOXA13, CDCA5, CALCB, CCDC180, DGKE, FNIP1, SVEP1, FAM131A, CHRNA5, FOXL2, ZNF385B, DICER1, UMPS, MYO9A, LANCL3, FARP1, SLCO6A1, GYS1, TTC39B, DCAF17, LPIN2, DCUN1D2, CEP128, NAALADL2, MRPS11, GABBR2, EXOC2, FBXO8, B3GNT7, SLC20A1, NAV2, MYO9B, DTWD1, CHCHD6, MRGPRX4, POLR3C, GLCCI1, RPA3, ANKRD6, TESK2, BANF1, SLC5A12, TP53BP1, SGSH, RAB11FIP1, NFASC, ANKRD36B, VAT1L, TMTC1, PANK1, UVSSA, CEP72, MIGA1, HSPA12A, EML6, ZBED11, MAGEA12, SFI1
Column: 41587_2024_2213_MOESM3_ESM.xlsx-SuppTable7_-_gRNA_Off-Targets-Gene

Genes (12): CEP192, IKZF1, NRCAM, UNC13D, RAX2, ZBTB7A, TNFRSF9, DDX24, IL2RB, PACRGL, TRA2B, KCTD10
Column: 41587_2024_2213_MOESM3_ESM.xlsx-SuppTable7_-_gRNA_Off-Targets-Schmidt_GENE

Paper: PMC11569274
